Paper: PMC4049155
Gene lists read by software from the paper's tables and supplementary files (Rummagene). Names were converted to human gene symbols, whatever the organism studied; row order is not kept.

Column: v1.xml--Gene
Genes (6): AKT3, BRAF, MITF, NRAS, PTEN, TP53
